Gene lists read by software from the paper's tables and supplementary files (Rummagene). Names were converted to human gene symbols, whatever the organism studied; row order is not kept.

Genes (5): PCNA, CDK2, TCEAL1, IRF1, CDK4
Column: cddis201070a.nxml--Unnamed_0
Caption: immunoreactivity for PCNA in the nuclei of spermatogonia and primary spermatocytes (Figure 1b and **Table 2**)  Expression of the indicated proteins or miR-383 in human testicular specimensGenemiR-383PCNAIRF1Cyclin D1p21CDK2CDK4P-pRb

Paper: PMC3032325
